Source: Rummagene, which extracts columns of genes from supplementary tables. Genes are given as human symbols even where the study used another organism, and not in the table's order.

Genes (65): RPS19, TMEM11, SNRPE, ULK1, S100A4, TMSB4X, TM9SF3, YIF1A, PARP9, PAK6, KYNU, TXNDC17, ADI1, AGPAT4, CCDC88C, PI4KB, AKR1C3, MANBAL, GALNT12, AHSG, HM13, MANBA, CNBP, ASPHD1, CKB, STC2, KRT19, SLC37A4, SLC19A1, TLR2, PPL, JSRP1, SERPINB2, EPCAM, ENPP4, PCK2, CDH1, CGN, G6PD, SERPINB5, HYOU1, VKORC1L1, RPL29, SNRPF, BCAT1, GLUL, MMP14, SF3B5, RTN4, ENO1, JPT1, CRABP2, PPIA, PTGES, KDSR, CAPS, ANK3, CRIP1, QSOX2, C9, SELENOT, TIMM8A, MPC2, PFDN5, IDH1
Column: 6249829.f1.docx-0-Proteins
Caption: In the supplementary materials, the QC samples are clustered tightly in the PCA score plot in both positive and negative modes, which indicated that the stability of LC-MS system was excellent. In the OPLS-DA assay, the differentially expressed proteins and the enriched KEGG pathways between H1975 cells and OR cells are shown in the tables  Click here for additional data file

Genes (65): CTNNA1, ATP5MJ, DDT, PEG10, HAUS5, MT-ATP8, SCARB1, SLC7A5, CD74, MAOA, TGFBR1, TKT, TMEM33, FHOD1, CLTA, PALM2AKAP2, CAST, TPP1, RELB, TIMM8B, PFDN6, LDHA, PKP3, MCAM, SULT1A4, SERPINB1, TSPAN6, LSM5, SAA1, STMN3, ITGA1, ZFPL1, WIPF2, RTN3, ALDH3B1, PTMA, PCBD1, ICOSLG, BET1L, ECHDC3, SERPINC1, LONP2, EIF4EBP1, LAD1, PPHLN1, ESRP1, ARHGDIB, SPINT1, TMSB10, PODXL, IGFBP7, CKMT1A, DPAGT1, NDUFC2, RFTN1, ITGB3, PFN1, FGB, ATP11A, ITGB4, HBA1, TSPO, AP1M2, MT-ND2, CLPTM1L
Column: 6249829.f1.docx-0-Proteins_1

Genes (64): RANBP1, CNN1, PLGRKT, IMPA2, PROM2, TMEM205, EBP, TGFB2, ALB, CCN1, TUBB3, TIMM9, ICAM1, MPDU1, CD320, ALDOA, UPP1, LGALS3, TIMM8B, CD81, TENM3, L1CAM, TPBG, C4A, SERPINC1, GALE, RB1, PSMD9, BANF1, FADS3, TAGLN, CSTB, C1QTNF6, SERPINE1, SERF2, FSCN1, TOMM7, PRDX2, TTN, VKORC1, TOMM22, DHRS7B, HPDL, TAF15, ATP6V0C, ATP11A, SAP30BP, LSM2, GNG12, PANX1, KCTD12, COXFA4L3, DBNL, ATP5MG, BRD9, HSBP1, FAH, CLDN1, DPY30, JAGN1, ANXA1, CTNNB1, CDIPT, MAP7
Column: 6249829.f1.docx-0-Proteins_2

Genes (24): ALDOA, ATP5MG, COXFA4L3, RAC1, ENO1, ITGB4, EIF4B, PKM, ITGA6, HSP90AA1, NDUFC2, MT-ATP8, ENO2, ATP6V0C, NDUFB5, ALDH4A1, PGAM1, GAPDH, PCK2, PYCR1, GATM, PGK1, EIF4H, ATP6V0D1
Column: 6249829.f1.docx-1-Proteins

Genes (23): GNG12, TFRC, UQCRC2, ITGA1, COX5A, TLR2, PDHX, ATP5PB, EGLN1, LDHA, ENO2, PCK2, GALM, ALDH3B1, EIF4EBP1, PYCR3, MT-CO2, CKMT1A, MT-ND5, COX6C, IFNGR1, ITGB3, UQCRQ
Column: 6249829.f1.docx-1-Proteins_1

Genes (20): CKB, GAPDH, EIF4B, NDUFA9, BAD, EIF4EBP1, NDUFB4, MAOA, ALDOC, SERPINE1, ENO1, NDUFB5, TNC, ATP5PF, TPI1, COX7A2, NDUFA3, THBS1, ITGAV, NDUFA5
Column: 6249829.f1.docx-1-Proteins_2

Paper: PMC7103047
